Paper: PMC10568935
Gene lists read by software from the paper's tables and supplementary files (Rummagene). Names were converted to human gene symbols, whatever the organism studied; row order is not kept.

Column: 12920_2023_1689_MOESM1_ESM.docx-2-Genes
Caption: (3) Significantly different methylation sites. The details were provided in Supplementary File 1. (Figure **S1**)  Supplementary Material 1
Genes (20): AMT, NFKBIE, EHMT2, IKZF1, BCL11A, TNIP1, SKOR2, ABCG1, CPT1A, PTPN1, GALNT2, APOE, NLRC5, CBS, KDM6A, PON1, BRD3, PARP14, CCDC8, ABO
